Paper: PMC9642966 (part 1 of 3)
Gene lists read by software from the paper's tables and supplementary files (Rummagene). Names were converted to human gene symbols, whatever the organism studied; row order is not kept.

Column: NIHMS1843695-supplement-3.xlsx-a-DEA_GVC_vs_BVC-Gene_Symbol
Caption: NOX4, PXDN (Dieterich et al., 2012), and TGFβR1 (Krishnan et al., 2015) (Figure 2A; **Table S2A**)
Genes (973): ABCA3, ABCB5, ABHD11, ABI3BP, ABL2, ABO, ABTB1, ACAN, ACKR1, ACP5, ACRV1, ACSL1, ACSM3, ACTR2, ACY3, ADAM12, ADAM9, ADAMDEC1, ADAMTS12, ADAMTS18, ADAMTS5, ADAMTS8, ADAMTSL2, ADAMTSL5, ADGRE2, ADGRG1, ADGRV1, ADHFE1, ADTRP, AGAP5, AGBL4, AHCY, AK1, AK9, AKAP17A, ALK, ALPK2, AMBP, ANAPC4, ANGPT2, ANKEF1, ANKRD30BL, ANLN, ANO1, ANOS1, AOC2, AP3S2, APC2, APOBEC3B, ARF5, ARHGAP1, ARHGAP11A, ARHGAP11B, ARL13A, ARSL, ASB6, ASCL2, ASIC3, ASNSD1, ASPM, ASPNAT, ASTL, ASTN1, ATF4, ATG9B, ATP1A2, ATP1B2, ATP5IF1, ATP5ME, ATP5MG, ATP5MJ, ATP5PO, ATP6V1B2, ATP7B, AUP1, AURKA, AURKB, AXIN1, B3GNT7, BACH2, BAG3, BAIAP2, BBOF1, BCAT1, BCL11A, BEND2, BICRA, BIRC5, BLM, BLVRB, BMF, BMX, BOP1, BRIP1, BRMS1L, BTBD16, BUB1, BUB1B, BUD13, BZW2, C15orf61, C17orf58, C18orf21, C19orf12, C1QBP, C1QTNF4, C1orf35, CA5B, CA8, CACNB1, CADM1, CAGE1, CALB2, CALCB, CAMKK2, CAMTA1, CARD19, CASP5, CASR, CBFA2T2, CBX7, CCDC24, CCDC28A, CCDC71L, CCDC88A, CCDC9, CCL18, CCL19, CCL27, CCL28, CCNI2, CCR5, CCT6B, CD151, CD180, CD1D, CD300LF, CD300LG, CD36, CD68, CD80, CDCA2, CDCA8, CDH23, CDKN2C, CEBPB, CEBPD, CECR2, CENPE, CENPF, CES3, CFAP61, CHI3L2, CHLSN, CHRNA1, CHRNA6, CHST13, CHST9, CIMAP3, CKAP2L, CKAP5, CKB, CKMT2, CKS1B, CLEC18A, CLIP4, CLSPN, CLTA, CLVS2, CMC1, CMC4, CMTM1, CNGA4, COIL, COL11A1, COL1A1, COL22A1, COL3A1, COL4A1, COL4A3, COL4A4, COL6A3, COMMD2, COMMD3, COMMD9, COPS9, COQ7, COX4I1, COX7B, COX8A, CPA6, CPLX2, CPNE6, CPXM1, CRISPLD1, CSF3, CSMD2, CTSD, CTSF, CTSL, CTXND1, CWC15, CXADR, CXCL10, CXCL12, CXCL5, CYP19A1, CYP2S1, CYRIB, CYS1, CYTL1, DAGLB, DAPK1, DCDC2, DCSTAMP, DCXR, DDTL, DEPDC1, DEPP1, DERL3, DGKD, DHCR24, DIAPH3, DIO2, DLGAP5, DMAC2, DMP1, DMTF1, DMXL2, DNAJA4, DNAJC8, DNLZ, DOCK3, DOCK4, DPP6, DPYD, DPYS, DTL, DTX1, DUSP14, DUSP4, DUT, DXO, DYNLT5, DZIP1, E2F4, E2F7, E2F8, EAF2, EAPP, EBF2, EBF3, ECE2, ECHDC3, ECRG4, EDAR, EEF1A2, EFEMP1, EFHD1, EGLN3, EGR4, EIF1, EIF1B, ELAVL1, ELAVL4, EPAS1, EPCAM, EPHA2, EPN1, ERAL1, ERC2, ERCC1, ERH, ERVMER34-1, ESM1, ESR2, ESYT2, EVA1C, EXO1, F11, F2R, F2RL2, FABP5, FAHD2B, FAM111B, FAM135B, FAM216A, FAM222B, FAM228B, FAM229A, FAM78B, FANCF, FAP, FBXO16, FBXO27, FBXO46, FCRL6, FGFR3, FKBP11, FLT3LG, FMNL2, FMO1, FNDC10, FOLR1, FOXM1, FPR3, FRAS1, FREM1, FRG2C, FRMD8, FRMPD3, FZD7, FZD9, GABARAP, GABRG1, GALC, GALNTL6, GALT, GAP43, GAS2L3, GAS7, GASK1A, GDI1, GEMIN2, GET4, GFER, GFRA1, GK, GLA, GNG4, GNS, GOLGA8A, GPD2, GPNMB, GPR65, GPR68, GPR82, GRAMD4, GRIK2, GRIK3, GRIK5, GSDMA, GTF2H3, GTSF1, GUCA1B, GUCY2D, H1-2, H1-5, H3C1, H3C10, H4C12, HAPLN1, HCST, HEATR3, HEATR9, HECW2, HEG1, HERPUD1, HEY2, HHATL, HIF3A, HIP1, HJURP, HMGB1, HMMR, HMOX1, HORMAD1, HOXC4, HPN, HPSE, HS3ST4, HSBP1L1, HSD17B11, HSP90AA1, HSP90B1, HSPA5, HSPD1, HSPH1, HYCC2, HYDIN, IBSP, ICAM4, ICAM5, IDO2, IDUA, IFFO1, IFI30, IFNB1, IFNE, IFNLR1, IFT25, IFT27, IGFL3, IGSF11, IL11RA, IL17D, IL19, IL1RAPL2, IL1RN, IL21R, IL22RA1, IL4I1, IMPDH1, IMPG2, INTS12, ISYNA1, ITGAL, ITGAV, ITGB8, ITIH2, ITM2C, IVNS1ABP, JAM2, JUND, KCND3, KCNJ5, KCNJ6, KCNK13, KCNN2, KCNT2, KCTD5, KGD4, KHDRBS3, KIAA0408, KIF11, KIF14, KIF15, KIF18B, KIF4A, KIFC2, KLF12, KLF15, KLF7, KLF9, KLHDC8A, KLHL4, KLRK1, KNL1, KRCC1, KRT10, KRTAP5-10, KYAT3, LAIR2, LAMB1, LAMB3, LAMB4, LAMC2, LAMP5, LDLR, LEMD2, LGALS4, LHFPL6, LHFPL7, LHX2, LIG3, LIMS1, LMX1B, LOX, LRP3, LRRC39, LRRC61, LRRTM2, LRTOMT, LTB, LYNX1, LYPLAL1, LYRM9, MACC1, MAGEA8, MAGEH1, MAMSTR, MAN2B2, MANSC1, MAP2K2, MBD3, MBL2, MCEE, MCM10, MCM2, MCUB, MDP1, MED7, MEIOB, MEIS2, MELK, MEPE, METTL17, METTL26, MFAP5, MGRN1, MGST2, MGST3, MICAL2, MIDN, MIF4GD, MITF, MIX23, MIXL1, MKI67, MLLT3, MLST8, MLXIPL, MMP12, MMP13, MMP19, MMP2, MMP8, MMP9, MORN1, MPHOSPH6, MPV17L, MPZL2, MRPL16, MRPL2, MRPS18C, MSLN, MSR1, MT1E, MT1M, MT2A, MTG1, MTIF3, MTRFR, MUC6, MYBL2, MYO5A, MYPOP, NAA60, NAALADL2, NAB2, NALF1, NCAM1, NCAPG, NCAPH, NCEH1, NDUFA11, NDUFS4, NEFL, NEIL1, NEK6, NELFCD, NEUROD2, NKD1, NKD2, NLGN1, NLGN2, NLN, NME3, NME8, NOP9, NOX4, NPFF, NPIPB6, NPL, NPTX2, NPY1R, NPY5R, NR1I3, NR5A2, NRBP2, NRCAM, NSA2, NSMCE4A, NSUN6, NTN4, NUDT16L1, NUF2, NUP210, NUSAP1, NUTM2G, NXF3, NXT2, OBSL1, OLFM1, OMD, OR2L13, OR5K2, OR9A4, ORC2, ORC6, P2RY14, P2RY2, PACSIN1, PAK1, PAQR7, PARP15, PARP6, PAX8, PBDC1, PBK, PBX3, PCBP2, PCLAF, PCSK2, PDCD1LG2, PDE4DIP, PDE8B, PDE9A, PDIA6, PDK2, PDZD2, PER3, PEX1, PF4, PGBD5, PGD, PGM5, PHC3, PI15, PIDD1, PIEZO2, PIGP, PKD2L1, PKHD1, PKIB, PLA2G6, PLAC8, PLAT, PLAU, PLCXD1, PLEKHH2, PLIN2, PLIN5, PLK4, PLTP, PLXNA1, PLXNC1, POFUT2, POLE4, POLG, POLQ, POLR2A, POLR2I, POLR2J3, POLR3K, POP1, POU3F2, PPIL2, PPOX, PPP1R1B, PPP1R3E, PPP1R3G, PPP1R8, PRDM11, PRKAA2, PRKD2, PRND, PROX1, PRR36, PSAT1, PSMD14, PSMG3, PSMG4, PTCHD4, PTGDS, PTGER2, PTGFRN, PTGIS, PTOV1, PTPN22, PTPRZ1, PTX3, PUF60, PVRIG, PXDN, PYM1, RAB42, RAB7B, RABL2B, RACGAP1, RAD51AP1, RAD9B, RAI2, RAP2B, RAPGEFL1, RASGEF1B, RASGEF1C, RBIS, RBL1, RBM19, RBMS2, RBP4, RBX1, RCC1L, RCVRN, RDH5, REXO1, RHBDL3, RIDA, RIOK2, RNASE10, RNASE2, RNASEH2C, RNF125, RNH1, RNPS1, ROBO2, ROMO1, RORB, RPL12, RPL21, RPL22, RPL23, RPL24, RPL26, RPL27, RPL30, RPL31, RPL35A, RPL37, RPL37A, RPL38, RPS13, RPS15A, RPS20, RPS23, RPS24, RPS25, RPS26, RPS27, RPS29, RPS8, RRAGD, RRM2, RRS1, RTL8A, RUSF1, SALL2, SALL3, SAMD4B, SAMHD1, SARM1, SCAP, SCARA5, SCEL, SCG5, SCIN, SCN1A, SCRIB, SCUBE1, SDC4, SDS, SEC13, SEC61B, SELE, SELENBP1, SEMA3C, SEMA6A, SEMA6D, SERINC5, SETBP1, SF1, SF3B6, SGIP1, SGSM1, SH3PXD2B, SH3YL1, SHCBP1, SHFL, SIRPA, SKA3, SKIC8, SKIDA1, SLAMF1, SLC12A5, SLC12A7, SLC13A5, SLC1A2, SLC20A2, SLC22A8, SLC24A4, SLC25A23, SLC25A38, SLC25A4, SLC2A12, SLC2A4RG, SLC35B1, SLC36A3, SLC39A3, SLC47A1, SLC4A8, SLC5A5, SLC6A1, SLC6A13, SLC7A9, SLC8A1, SLC9A4, SLC9D1, SLIRP, SLITRK3, SLITRK5, SMC2, SMDT1, SMG9, SMIM10, SMIM26, SMOC1, SMPD2, SMPDL3A, SNRPB2, SNRPD2, SORCS2, SOX11, SOX2, SPAG4, SPAG5, SPIDR, SPINT1, SPNS2, SPP1, SRRT, SST, SSU72, ST14, STK24, STKLD1, STMN3, STRADB, STX3, SULT1A2, SURF1, SYBU, SYNPO, SYT16, SYT7, TAF3, TANC2, TAS2R4, TBC1D10C, TBC1D2, TBC1D30, TBL1X, TBPL1, TCEAL3, TCHH, TCOF1, TCTN1, TDO2, TECPR1, TERF2IP, TEX10, TEX14, TG, TGDS, TGFBR1, THOC6, THOC7, THRA, THY1, TICAM1, TIGD6, TIMM10, TLE4, TLN2, TMA7, TMEM120A, TMEM130, TMEM150A, TMEM208, TMEM220, TMEM222, TMEM236, TMEM255A, TMEM26, TMEM39B, TMEM40, TMEM44, TMEM80, TMIGD2, TMIGD3, TMSB4X, TMT1B, TNC, TNFAIP6, TNFRSF11B, TNFRSF12A, TNFSF14, TNIP3, TNRC6C, TOP2A, TOX, TP53I11, TPRG1, TPX2, TRH, TRIM47, TRIM8, TRIM9, TRIR, TROAP, TRPC3, TRPC5OS, TRPT1, TSPAN13, TSPAN16, TSPAN7, TSPEAR, TTC28, TTC9B, TTC9C, TTK, TTLL11, TUBB3, TULP2, TUSC1, TXNL4A, TYW2, UBA52, UBAC1, UBASH3A, UBE2D4, UBXN8, UGCG, UQCR10, URGCP, USB1, USH2A, USP54, VBP1, VCAN, VDR, VGLL1, VIT, VPS37C, VPS37D, VTCN1, VWA5A, WDR83OS, WIF1, WIZ, WSCD2, WWC3, XKR8, XYLT1, YARS2, YIF1B, YIPF1, YIPF6, YPEL5, ZBTB46, ZBTB7A, ZC3H12D, ZC3HC1, ZDHHC6, ZFAND2A, ZFP30, ZFPM1, ZFR2, ZFYVE28, ZMAT1, ZNF133, ZNF174, ZNF19, ZNF213, ZNF221, ZNF253, ZNF280D, ZNF358, ZNF362, ZNF416, ZNF468, ZNF485, ZNF519, ZNF540, ZNF622, ZNF662, ZNF704, ZNF707, ZNF750, ZNF770, ZNF786, ZNF804A, ZNF891

Column: NIHMS1843695-supplement-3.xlsx-b-IPA_DE_Upstream_Regulators-Upstream_Regulator
Caption: NOX4, PXDN (Dieterich et al., 2012), and TGFβR1 (Krishnan et al., 2015) (Figure 2A; **Table S2A**)
Genes (564): ABCB4, ACOX1, ACSL5, ACTB, ACVRL1, ADAM17, ADCYAP1, ADIPOQ, ADORA1, ADORA2A, ADRA1A, ADRA1B, ADRA1D, AGER, AGO2, AGT, AHR, AKR1B1, AKT1, AKT2, AKT3, ALOX5, ALX4, ANGPT1, ANGPT2, ANKH, ANKRD42, ANXA13, APCS, APOE, APOH, APP, AR, AREG, ARF6, ARL5B, ASB9, ASCL1, ASCL2, ASGR1, ASTN2, ATF3, ATF4, ATF6, ATG7, ATN1, ATP6V1B1, ATP7B, ATP8A2, ATXN3, AURKAIP1, BARX2, BAX, BDNF, BECN1, BIRC5, BMP2, BMP4, BMP6, BMP7, BMPR2, BNIP3L, BRAF, BRCA1, BRD2, BRD4, BRIP1, BRMS1, BTBD7, BTNL2, CA9, CASR, CBLC, CBX5, CCAR1, CCL11, CCL18, CCL2, CCL3L1, CCL5, CCN2, CCND1, CCR1, CCR2, CD40, CD40LG, CD44, CD99, CDK4, CDKN1A, CDKN2A, CEBPA, CEBPD, CETP, CGAS, CHGA, CHL1, CHUK, CMA1, COL10A1, COL2A1, COL4A3, CR1L, CRCP, CREB1, CREB3, CREB3L1, CREBBP, CREM, CSF1, CSF2, CSF3, CTNNB1, CX3CL1, CXCL9, CXCR3, CYP2R1, DDIT3, DDR1, DDR2, DIABLO, DKK2, DMRT1, DPP4, E2F1, E2F2, E2F3, E2F4, EDN1, EDNRA, EGF, EGFR, EGLN1, EGR1, EIF2AK2, ELANE, ELAVL3, EMX2, EP400, EPAS1, EPO, ERBB2, ERBB4, ERG, ESR1, ESR2, ETS1, ETS2, ETV1, ETV5, EYA4, EZR, F2, F2R, FAS, FBN1, FBXL17, FECH, FERMT3, FGF13, FGF16, FGF2, FGF20, FGF3, FGF5, FGF6, FHL2, FLT1, FMR1, FN1, FOS, FOSB, FOSL1, FOXM1, FOXO1, FREM2, FSCN1, FUT4, GABBR1, GABPB1, GBP2, GDF2, GDF9, GIMAP1-GIMAP5, GIT1, GJB2, GLI1, GLI2, GPX6, GRIP1, HCAR2, HDAC1, HDAC10, HDAC2, HDAC3, HDAC6, HDAC8, HES1, HGF, HIC1, HIF1A, HMOX1, HNF4A, HOMER3, HOOK3, HOXB5, HOXC9, HOXD8, HRAS, HSD11B2, HSF1, HTATIP2, HTT, ID1, ID2, ID3, IFIT1, IFNG, IGF1, IGF1R, IGFBP2, IKBKB, IL10, IL10RA, IL13, IL15, IL17A, IL17B, IL17F, IL17RA, IL1A, IL1B, IL2, IL4, IL5, IL6, IL6R, INHBB, INSIG1, IRS1, ITGA4, ITGAV, ITGB1, ITGB2, ITGB3, ITGB6, ITIH1, ITIH2, ITIH4, JAG1, JAG2, JAM2, JPH2, JUN, JUNB, JUND, KCNAB1, KDELR1, KDM5B, KEAP1, KITLG, KLF2, KLF6, KLF9, KLHL17, KRAS, KRT17, L1CAM, LAMA1, LAMA5, LAMC2, LCN2, LDLR, LEF1, LEP, LIF, LIPG, LMX1B, LRP1, LSM10, LY86, MAOB, MAP2K1, MAP2K3, MAP2K6, MAP2K7, MAP3K1, MAPK1, MAPK11, MAPK12, MAPK14, MAPK8, MAPK9, MAPKAPK2, MARCHF6, MAT2A, MBD2, MET, MFN1, MIB1, MICA, MIF, MITF, MMP1, MMP12, MMP13, MMP9, MORF4L1, MORF4L2, MPZ, MST1, MTF1, MYC, MYCN, MYD88, MYLIP, MYO5A, MYOC, NACA, NCAM1, NCOA4, NDP, NEUROD1, NEUROD2, NEUROG1, NFE2L2, NFKB1, NFKBIA, NFKBIB, NFYB, NIPBL, NKX2-1, NKX2-3, NOG, NOTCH3, NOX4, NPC1, NPM1, NPPB, NPR1, NPY, NR1H2, NR1H3, NR4A2, NREP, NRF1, NSD1, NT5E, NTF4, NTRK1, NTRK2, NUPR1, OCLN, ONECUT1, OSM, OTUB2, OTX2, PAX2, PAX6, PAX8, PBX1, PBX2, PDE4D, PDGFB, PDIA4, PDIA6, PECAM1, PHLDA2, PHLPP1, PIK3CA, PIK3R1, PIK3R2, PIN1, PKD1, PKD1L3, PLK2, PLK4, PNPLA8, PON1, POSTN, POU5F1, PPARA, PPARG, PPARGC1A, PPIB, PPM1A, PPP1R15A, PPP2CB, PPP2R2A, PRDM14, PRDX6, PRKCD, PRKCE, PRKCZ, PRL, PRNP, PROC, PROCR, PTEN, PTF1A, PTGER2, PTGS1, PTGS2, PTH, PTH1R, PTHLH, RAB7B, RABL6, RAF1, RALA, RALB, RAP1A, RARA, RBL1, RBL2, RDH8, RELA, REPIN1, RET, RETN, RETNLB, RGS1, RHO, RHOA, RICTOR, RIPK2, RLN2, RNF19A, RNF216, ROCK2, RRP1B, RSL1D1, RSPO2, RUNX2, RUNX3, S100A14, S100A4, S100A6, S100A8, SALL4, SAV1, SBDS, SBNO2, SCD, SCGB3A2, SCO2, SCX, SEL1L, SEMA3F, SERPINA3, SETDB1, SH2B3, SIAH2, SIKE1, SIX5, SKIL, SLC17A7, SLC2A4, SLC39A8, SMAD2, SMAD3, SMAD4, SMAD7, SMARCA2, SMARCB1, SMARCD3, SMARCE1, SMO, SMOC2, SNW1, SOD2, SOS1, SP1, SP100, SP3, SP7, SPOCK1, SPP1, SPTLC2, SRC, SRF, SRI, SRSF1, SRSF2, STAT3, STAT5A, STK11, SULF1, SUZ12, TAC1, TAX1BP1, TBX2, TBXT, TCF3, TCF4, TERT, TFAP2B, TFAP2D, TFCP2L1, TFEC, TG, TGFA, TGFB1, TGFB2, TGFB3, TGFBR2, TGM2, THBS4, THRB, THSD4, TIMP1, TIMP3, TKFC, TLR2, TLR4, TLR7, TMBIM1, TMBIM6, TNF, TNFAIP2, TNFAIP3, TNFAIP6, TNFRSF11B, TNFRSF14, TNFRSF1A, TNFRSF1B, TNFSF10, TNFSF11, TNFSF12, TNFSF14, TNNC1, TP53, TP73, TRAF3IP2, TRAF6, TREM1, TREX1, TRH, TRIM42, TRIM47, TRIM60, TRIM61, TRPM8, TRPS1, TSC2, TSHB, TSHR, TUFM, TWIST1, TYK2, USP7, VEGFA, VTN, WNT2, WNT2B, WNT3A, WT1, XDH, YWHAZ, YY1, ZBTB16, ZC3H14, ZEB1, ZNF217

Column: NIHMS1843695-supplement-6.xlsx-a-IBSPvsCTRL_DEA-Symbol
Caption: functions associated with DEA (p < 1.5 × 10−6 (D)) can be found in **Table S5**
Genes (1826): AASS, ABAT, ABCA1, ABCA5, ABCC3, ABCC5, ABHD3, ABHD4, ABHD6, ABI2, ABL2, ABO, ABR, ACER3, ACKR3, ACP6, ACSBG1, ACSS1, ACTN1, ACTR3B, ACVR2B, ADAM10, ADAM12, ADAM9, ADAMTS9, ADARB1, ADGRF5, ADGRL3, ADK, AFF4, AGK, AGO2, AGO4, AGPAT4, AGPS, AGT, AHNAK, AHNAK2, AHR, AHRR, AJUBA, AKAP10, AKAP12, AKAP7, AKAP9, AKR1B10, AKT3, ALAS1, ALCAM, ALDH3B1, ALDH5A1, ALMS1, ALPK2, AMER2, AMIGO2, AMPD3, ANAPC16, ANGPT2, ANGPTL2, ANK3, ANKEF1, ANKH, ANKHD1, ANKRD10, ANKRD12, ANKRD28, ANKS1B, ANTXR2, ANXA1, ANXA11, AP2A2, APBB2, APCDD1, APH1B, APLP2, APOA1, AQP4, ARAP2, ARB2A, ARC, ARF1, ARGLU1, ARHGAP18, ARHGAP20, ARHGAP29, ARHGEF10, ARHGEF12, ARHGEF26, ARHGEF3, ARHGEF7, ARHGEF9, ARID5B, ARK2C, ARL4C, ARL5B, ARL6IP5, ARPC1B, ARSD, ARSJ, ARX, ASCL1, ASIC4, ASL, ASPH, ASXL1, ASXL2, ATAD2B, ATAD5, ATF3, ATF7IP, ATG5, ATL2, ATN1, ATOH8, ATOSA, ATOX1, ATP10B, ATP10D, ATP1A2, ATP1A4, ATP1B1, ATP1B3, ATP2B4, ATP5F1C, ATP6V0A2, ATP7A, ATP8B1, ATP9A, AUNIP, AXL, AZI2, B3GALNT2, B3GLCT, B4GALT1, B4GALT5, BACE1, BAG1, BAG3, BAIAP2L1, BAMBI, BARD1, BATF3, BBS12, BBS9, BCAN, BCAR3, BCAT2, BCL10, BCL11A, BCL2, BCL2L1, BCL2L11, BCL7A, BCOR, BEGAIN, BEND6, BFSP1, BIVM, BMAL2, BMP1, BMP7, BMPR1B, BNC2, BOK, BPGM, BPTF, BRAF, BRWD1, C10orf90, C11orf68, C12orf75, C14orf119, C1QL1, C1S, C1orf226, C2CD5, C2orf80, C3orf70, C5orf34, C6orf141, C6orf89, C7orf57, CA12, CA14, CAB39L, CADM1, CALD1, CALML4, CALU, CAMK2A, CAMK2D, CAMK2N1, CAPN2, CAPNS1, CAPZA2, CARD10, CARD19, CARS1, CASD1, CASP2, CASP6, CAST, CASZ1, CAV1, CAV2, CAVIN1, CAVIN2, CBFA2T2, CBLB, CBR4, CBX2, CCDC117, CCDC121, CCDC152, CCDC24, CCDC85B, CCDC88A, CCDC91, CCDC93, CCDC9B, CCN2, CCN4, CCND1, CCNDBP1, CCNE2, CCNL1, CCNT2, CCPG1, CCR1, CD44, CD47, CD59, CD74, CD99, CDC14B, CDC25A, CDC42BPA, CDC42EP3, CDC42EP4, CDC6, CDC7, CDCA7, CDH11, CDH23, CDH5, CDH7, CDK10, CDK13, CDKN1B, CDKN2D, CDS2, CDT1, CELF5, CELSR1, CENATAC, CENPF, CENPL, CEP152, CEP43, CEP68, CEP78, CEP95, CEPT1, CERCAM, CERK, CERT1, CFAP251, CFAP263, CFAP58, CFAP95, CFI, CFL2, CGNL1, CHAC1, CHD2, CHD7, CHDH, CHL1, CHN2, CHPT1, CHRDL1, CHRNA1, CHRNA9, CHST1, CHST12, CHST2, CHST3, CHST9, CHTF18, CLASP2, CLCN3, CLCN6, CLDN11, CLDN12, CLDN4, CLN5, CLU, CMBL, CMIP, CMTM7, CMTM8, CNIH3, CNIH4, CNN2, CNOT4, CNOT7, CNR1, CNTNAP3, CNTNAP3B, COA1, COA8, COBL, COL13A1, COL18A1, COL20A1, COL22A1, COL2A1, COL6A1, COL6A2, COPA, COQ10B, CORO1B, CORO2A, CORO2B, CPA4, CPD, CPNE3, CPSF6, CPVL, CRB1, CREB5, CREBZF, CREG1, CRIM1, CRISPLD1, CRYAB, CRYL1, CRYZ, CSGALNACT1, CSNK1A1, CSNK1E, CSPG5, CSRP1, CSRP2, CST11, CTDSPL2, CTNNB1, CTNNBIP1, CTSA, CTSB, CTSC, CTTNBP2NL, CXADR, CXCR4, CYB5R2, CYP4V2, CYTH3, DACT1, DAZAP1, DAZAP2, DBT, DCAF6, DCAF7, DCBLD1, DCBLD2, DCC, DCHS2, DCLK1, DCLK2, DCLRE1C, DCP2, DCUN1D1, DCX, DDIAS, DDR2, DDX11, DDX18, DDX49, DDX50, DDX55, DENND3, DGKQ, DHFR2, DHRS1, DHRS12, DHRS3, DHX29, DHX30, DHX33, DHX36, DIP2A, DIPK1A, DISP1, DKK3, DLC1, DLG1, DLGAP4, DLL1, DLL3, DLX1, DMRT1, DMRT2, DNA2, DNAI4, DNAJC10, DNAJC2, DNAJC7, DNASE1L1, DNER, DNM3, DNMBP, DNTTIP1, DOCK1, DOCK10, DOCK4, DPYD, DPYS, DPYSL3, DRAP1, DRAXIN, DSCC1, DST, DSTN, DTL, DTNA, DTWD1, DTX2, DUSP18, DUSP5, DYNC2I1, DYNLT2, DYNLT3, DYRK2, E2F2, ECM1, ECM2, EDNRB, EED, EFCAB7, EFHD2, EFNB2, EFR3B, EFTUD2, EGR3, EHBP1, EHD1, EHD2, EHD4, EHMT2, EIF2AK4, EIF3B, EIF4A1, ELAVL4, ELF4, ELK3, ELL2, ELMO1, ELMOD1, ELOVL1, EML2, EML6, EMP1, ENC1, ENDOD1, ENPP2, EPB41L1, EPB41L2, EPHB2, EPHB3, EPHX4, EPM2AIP1, EPS8L1, ERAP1, ERBB3, ERGIC1, ERI1, ERLIN2, ERP27, ERRFI1, ESYT1, ESYT2, EVA1B, EVA1C, EXOG, EXPH5, EYA1, EYA2, EYA4, EZH2, EZR, F2RL2, F8, FABP7, FAHD2A, FAM107B, FAM111A, FAM120C, FAM133B, FAM161A, FAM181B, FAM20C, FAM228A, FAM43A, FAM53B, FANCA, FANCD2, FANCI, FARP1, FAS, FAT3, FBLIM1, FBRSL1, FBXL14, FBXL2, FBXL3, FBXL5, FBXL6, FBXO7, FBXW12, FCGR2B, FCRLA, FDFT1, FEN1, FEZ2, FGF1, FGF14, FGFR1, FGFR1OP2, FGFRL1, FHL2, FIGN, FIGNL1, FILIP1L, FIP1L1, FLII, FLNC, FLOT1, FLYWCH1, FMN1, FNBP1, FNBP4, FNDC4, FNIP1, FNIP2, FOS, FOSL1, FOSL2, FOXN3, FOXO3, FOXP1, FOXRED2, FRMD4A, FRMD4B, FRMD5, FRZB, FST, FUBP1, FUS, FUT9, FZD7, G6PD, GAD1, GAL3ST4, GALM, GALNT2, GALNT5, GAREM1, GAREM2, GARIN4, GART, GAS1, GAS2, GAS2L1, GAS2L3, GASK1B, GATAD2B, GBP1, GBP2, GBP3, GBP5, GCFC2, GCH1, GCHFR, GCLC, GCLM, GEM, GFAP, GFPT1, GFPT2, GGCT, GINS2, GINS3, GINS4, GJB2, GLB1, GLCCI1, GLDC, GLIPR1, GLIS3, GLRX, GLS, GLUL, GNAS, GNG4, GNL2, GNL3, GOLGA4, GOLGA8A, GPATCH1, GPATCH2L, GPATCH4, GPBP1L1, GPC4, GPC6, GPCPD1, GPER1, GPHN, GPLD1, GPM6A, GPNMB, GPR18, GPR19, GPRASP1, GPX8, GRB10, GRIA2, GRIK3, GRK2, GRK5, GSDME, GSPT1, GSTM4, GSX1, GTF2H5, GTSE1, GUCY1B1, H2AX, H4C11, H4C3, HACD1, HAP1, HAS2, HAUS2, HAUS3, HBEGF, HCFC1R1, HDAC9, HEG1, HELLS, HERC6, HES6, HEXD, HEY2, HHIP, HIC2, HIRIP3, HIVEP2, HLA-DRA, HMGA1, HMGA2, HNF4G, HNRNPA1, HNRNPA2B1, HNRNPA3, HNRNPC, HNRNPD, HNRNPDL, HNRNPL, HOMER1, HOMER2, HOPX, HOXB3, HOXB7, HOXC10, HPCAL1, HRCT1, HRH1, HS3ST3B1, HSD3B7, HSPA12A, HSPA14, HSPA5, HUNK, HYAL1, HYAL3, HYCC1, HYCC2, ICA1L, ID1, ID2, IDS, IFI16, IFI44, IFI44L, IFITM3, IGF2BP3, IGFBP6, IGFBP7, IGFBPL1, IGSF11, IL11, IL13RA1, IL17RB, IL18, IL1A, IL1RAP, IL6, IL6R, ILF3, ILKAP, INAFM1, INAVA, ING5, INHBA, INIP, INO80C, INPP4B, INPP5F, INSM1, INTS10, IP6K2, IQCB1, IQCH, IQGAP1, IRAG1, IRAK2, IREB2, IRS1, ISCA2, ITFG1, ITGA10, ITGA2, ITGA3, ITGA4, ITGA5, ITGA6, ITGB1, ITGB5, ITIH5, ITK, ITPKB, ITPR1, JADE2, JADE3, JAKMIP2, KANSL1L, KATNAL1, KBTBD3, KBTBD6, KBTBD7, KCNA2, KCNC1, KCND2, KCND3, KCNIP4, KCNJ10, KCNJ15, KCNJ2, KCNMA1, KCNN4, KCNQ2, KCTD11, KCTD15, KDELR3, KDM7A, KDSR, KHDRBS3, KIAA0040, KIAA1217, KIAA1549L, KIAA1671, KIAA2013, KIF13A, KIF13B, KIF15, KIF1B, KIF21A, KIF23, KIF3C, KIFAP3, KIN, KIRREL1, KIZ, KLF3, KLF4, KLF7, KLHL24, KLHL8, KMT2A, KNTC1, KRR1, KRT7, KRT80, KYAT1, L1CAM, LACC1, LACTB, LAMA1, LAMA3, LAMA4, LAMP2, LAPTM4B, LARP6, LATS2, LAYN, LCA5, LCMT2, LDLR, LDLRAP1, LEMD1, LEPR, LEPROT, LGI2, LGR5, LHFPL3, LHFPL4, LHFPL6, LHX2, LIF, LIMA1, LIMCH1, LIMD1, LIMK1, LIN7B, LINGO1, LINS1, LIPG, LMCD1, LMNA, LMO2, LMO4, LOC389831, LOXL1, LPAR1, LPCAT3, LPIN1, LRCH3, LRP10, LRP6, LRPPRC, LRRC15, LRRC3B, LRRC4, LRRC8A, LRRC8E, LRRFIP1, LRRK2, LRRN3, LRRN4CL, LSAMP, LSS, LTB4R, LTBP1, LTBP2, LTBP3, LUC7L, LUC7L2, LUM, LURAP1L, LY96, LYPD1, MACF1, MACROD2, MAGEH1, MAGI2, MAGOHB, MALSU1, MALT1, MAN1C1, MAN2A1, MAN2B2, MANEAL, MAOA, MAOB, MAP1B, MAP2, MAP2K7, MAP3K1, MAP3K5, MAP3K7CL, MAP4, MAP4K4, MAPK1, MAPKAP1, MASP1, MAST4, MAT2A, MATR3, MBD2, MBD6, MBNL1, MBNL2, MBTD1, MCAM, MCC, MCHR1, MCM10, MCM2, MCM3, MCM4, MCM7, MCUB, MDGA1, MDH1, MDM2, MDM4, MDN1, MED30, MED6, MEF2A, MEF2C, MEGF10, MELTF, MFAP3L, MGAT5B, MGLL, MICA, MICAL2, MID1, MID1IP1, MIEF2, MIER3, MINDY1, MIS18BP1, MKLN1, MMP1, MMP16, MMP2, MN1, MNS1, MOB3A, MOB3B, MPHOSPH8, MPP4, MPPED2, MROH1, MRPL39, MRPS6, MSANTD2, MSH2, MSI2, MSL2, MSX1, MTBP, MTF2, MTPAP, MUS81, MXRA7, MYADM, MYCN, MYEF2, MYL5, MYLIP, MYLK, MYO16, MYO1B, MYO1C, MYO1E, MYO5B, MYO5C, MYOF, MYOZ2, MZT2B, N4BP2L2, NAA16, NAA25, NAA38, NAALAD2, NABP1, NABP2, NACA, NACAD, NACC2, NAGK, NALCN, NAMPT, NANOS1, NASP, NAT10, NAV3, NCAM2, NCAN, NCEH1, NCOR2, NCS1, NDP, NDUFB4, NDUFB6, NDUFS8, NECTIN2, NEDD4, NEDD9, NEK11, NEMP1, NET1, NF2, NFATC3, NFE2L3, NFIA, NFYB, NGEF, NGFR, NGLY1, NHS, NHSL1, NIBAN1, NIBAN2, NIFK, NINJ2, NIPAL3, NKAIN1, NKAIN4, NKTR, NLGN3, NLN, NME7, NMNAT2, NNMT, NOC2L, NOL11, NOL8, NOL9, NOM1, NOP16, NOP56, NOP58, NOVA1, NPAS2, NPC1, NPL, NPM3, NPTX2, NR2C1, NRARP, NRBF2, NRCAM, NRP1, NRP2, NRXN3, NSD2, NSDHL, NSUN6, NT5E, NTN1, NTRK3, NTSR1, NUAK1, NUBP1, NUDT18, NUDT4, NUP160, NUP58, NXPE3, OBI1, OCEL1, OCIAD1, OCIAD2, OCLN, ODC1, OFD1, OGA, OLFM1, OLFML2A, OLFML2B, OLFML3, ONECUT2, OPN3, OPTN, ORAI2, ORAI3, ORC5, ORC6, ORMDL2, OSBP, OSBPL10, OSBPL1A, OSBPL3, OSR1, OTUD7B, P3H2, PABPC1L, PABPN1, PAK1, PAK3, PAK6, PALD1, PAM, PAPPA, PAQR8, PARP4, PASK, PAX6, PAXBP1, PCBP2, PCDH10, PCDH15, PCDH7, PCDH9, PCGF5, PCK2, PCLAF, PCMTD1, PCNX1, PCYOX1, PCYT2, PDCD5, PDCD6, PDCD7, PDE10A, PDE4B, PDE4C, PDE4D, PDE7A, PDE7B, PDGFRA, PDIA5, PDIK1L, PDP1, PDS5B, PDZD2, PEAK1, PELI1, PER2, PERP, PEX11A, PFAS, PGAP1, PGF, PGM2L1, PHC2, PHEX, PHF14, PHF21A, PHIP, PHLDA1, PHTF2, PIAS2, PID1, PIGM, PIK3C2A, PIK3CB, PIK3CD, PIK3R1, PINK1, PIP4K2A, PIPOX, PITPNM3, PKDCC, PKIB, PLA2G15, PLA2G2A, PLAAT3, PLAU, PLAUR, PLBD2, PLCD3, PLCL2, PLD1, PLD5, PLEKHH1, PLEKHM1, PLIN3, PLK4, PLP1, PLP2, PLPP1, PLPP3, PLPPR5, PLS1, PLS3, PLSCR3, PLXNA1, PLXND1, PMAIP1, PMEPA1, PML, PMP22, PNISR, PNKD, PNN, PNPLA6, PODXL, POGZ, POLD4, POLE, POLE2, POLQ, POLR1B, POLR1H, POLR2F, POLR3E, POPDC1, POPDC3, PPARGC1B, PPCS, PPFIBP1, PPFIBP2, PPM1D, PPM1F, PPP1R18, PPP1R2, PPP1R3C, PPP2R1B, PPP2R2A, PPP2R2B, PPP2R3A, PPP2R3C, PPP2R5C, PRAG1, PRCD, PRDX2, PRDX5, PRICKLE1, PRIM1, PRKACB, PRKAG2, PRKAR1A, PRKCH, PRKCQ, PRKX, PRMT2, PRP4K, PRPF19, PRPF39, PRPF40A, PRPS2, PRR11, PRSS23, PRTG, PRUNE2, PSMD7, PTBP2, PTCD1, PTCH1, PTEN, PTGR1, PTGR3, PTHLH, PTK2, PTMA, PTPA, PTPN14, PTPRE, PTPRJ, PTPRK, PURB, PXDN, PXN, PXYLP1, PYGB, QDPR, QKI, QNG1, QTRT1, RAB11FIP3, RAB15, RAB18, RAB27A, RAB27B, RAB31, RAB3B, RAB3GAP2, RAB43, RAB4B, RABEPK, RACK1, RAD51AP1, RAD54L, RAF1, RAI14, RALB, RAP1GAP, RAP1GAP2, RAPGEF2, RAPGEF5, RAPH1, RARB, RASD1, RASEF, RASSF8, RBBP4, RBBP6, RBM12B, RBM14, RBM15, RBM20, RBM24, RBM25, RBM33, RBM39, RBM47, RBM4B, RBMS1, RBMS2, RBMX, RBP1, RBPJ, RCAN1, RDH10, RDH5, RDX, REEP3, REEP5, REEP6, RETREG1, REV3L, RFC3, RFC4, RFC5, RFFL, RFX4, RFX7, RGMA, RGS14, RGS16, RGS17, RGS3, RGS8, RHOBTB1, RHOC, RHOU, RIMS3, RIMS4, RIN2, RIOK1, RIOK3, RITA1, RLBP1, RLIM, RMI1, RNASEL, RND2, RNF128, RNF138, RNF180, RNF182, RNF34, RNLS, ROGDI, RPAIN, RPL10, RPL37A, RPRD1A, RPS27, RPS6KA1, RPS6KA2, RPS6KC1, RRAS, RRAS2, RSBN1, RSKR, RSL1D1, RTN1, RTN4, RUNX1, RUNX2, RXYLT1, S100A13, S100A16, S100A2, S100A3, S100A4, S100A6, SALL3, SAMD13, SAMD5, SAMD9, SASS6, SAT1, SATB2, SBF2, SBK1, SBNO2, SCAF11, SCAF4, SCD5, SCFD2, SCML1, SCML2, SCN1A, SCUBE3, SDC2, SDC4, SDK1, SEC11C, SEC14L1, SEC14L2, SEL1L3, SELENON, SEMA3A, SEMA3C, SEMA4D, SEMA5A, SENP3, SEPHS1, SERAC1, SERBP1, SERPINA3, SERPINB1, SERPINB6, SERPINE1, SERPINF1, SERPINI1, SERTAD3, SESN3, SESTD1, SETD6, SETD9, SETMAR, SEZ6L, SEZ6L2, SF3B1, SFMBT1, SFPQ, SFRP2, SFXN3, SFXN4, SGCB, SGK1, SGMS2, SGO1, SH2B3, SH2D5, SH3BP5, SH3D19, SHB, SHC1, SHISA8, SHROOM2, SHTN1, SIAH1, SIK3, SIMC1, SIPA1, SIPA1L1, SIX1, SKAP2, SKP2, SLC11A1, SLC15A2, SLC15A4, SLC16A4, SLC16A9, SLC17A5, SLC19A2, SLC1A1, SLC1A3, SLC1A4, SLC22A3, SLC22A4, SLC25A13, SLC25A16, SLC26A2, SLC29A2, SLC2A10, SLC2A12, SLC35D2, SLC35E1, SLC35E4, SLC38A2, SLC39A13, SLC39A8, SLC44A1, SLC44A3, SLC44A5, SLC47A2, SLC4A1AP, SLC4A4, SLC4A7, SLC5A3, SLC66A3, SLC67A1, SLC7A11, SLC7A2, SLC9A7, SLC9D1, SLCO3A1, SLCO4A1, SLITRK3, SLITRK6, SLN, SMAD4, SMAD9, SMAGP, SMCO4, SMIM14, SMIM29, SMIM3, SMOX, SMURF2, SNRPA1, SNRPB2, SNRPN, SNTB1, SNTG1, SNX21, SNX25, SNX7, SNX9, SOBP, SOCS1, SOCS2, SOCS3, SON, SORBS2, SORT1, SOS1, SOX1, SOX11, SOX3, SOX4, SOX5, SOX6, SOX8, SP3, SP4, SPARCL1, SPATA20, SPATS2L, SPG7, SPOCD1, SPP1, SPTAN1, SRD5A1, SRM, SRPX, SRPX2, SRRT, SRSF1, SRSF10, SRSF2, SRSF4, SRSF7, SS18L1, SSH1, SSPN, SSX2IP, ST3GAL6, ST8SIA1, ST8SIA5, STAMBP, STARD13, STAU2, STEAP3, STK17A, STK17B, STN1, STRADB, STRBP, STX1A, STX4, STX7, SULF2, SUSD1, SUZ12, SVIL, SYCE1L, SYMPK, SYNGR2, SYNGR3, SYNJ2, SYS1, SYTL2, SYTL5, TACC1, TACC2, TADA2B, TAF11, TAF15, TAF1D, TAFA5, TAGLN2, TANC2, TAPBP, TARDBP, TARS3, TAS2R14, TASOR2, TAX1BP3, TBC1D9, TBXA2R, TCEA3, TCEAL3, TCF4, TCF7L2, TDG, TDRD7, TEAD1, TEK, TENM1, TENT5C, TET1, TEX15, TFAP2A, TFB1M, TFPI2, TFRC, TGFA, TGFB1, TGFBI, TGFBR2, TGFBR3, TGIF1, TGIF2, TGS1, THBS1, THBS2, THBS3, THUMPD3, TIA1, TICAM1, TIGD1, TIMP3, TJP2, TLE4, TM4SF1, TM4SF18, TMCC3, TMED10, TMED5, TMEFF2, TMEM127, TMEM132C, TMEM135, TMEM144, TMEM154, TMEM178A, TMEM184B, TMEM187, TMEM200A, TMEM255B, TMEM43, TMEM50B, TMEM53, TMEM67, TMEM71, TMF1, TMOD3, TMTC2, TNFAIP1, TNFRSF12A, TNFRSF19, TNIK, TNNT1, TNRC18, TNS1, TNS3, TOM1L2, TOPBP1, TOX2, TOX3, TP53, TP53INP2, TPCN1, TPGS2, TPK1, TPMT, TPPP3, TRA2A, TRADD, TRAF1, TRAF4, TRAM2, TRAPPC1, TRAPPC10, TRAPPC6A, TRERF1, TRIM13, TRIM2, TRIM4, TRIM47, TRIM48, TRIM9, TRIO, TRIQK, TRMT13, TRMT5, TRMT9B, TSC22D1, TSC22D4, TSEN2, TSPAN11, TSPAN17, TSPAN5, TST, TTC14, TTC39A, TTC39B, TTF1, TTLL5, TUB, TUBD1, TUG1, TUT4, TUT7, TWF2, TWIST1, TXNL1, U2AF1, U2SURP, UACA, UBE2D3, UBE2H, UBE2I, UBE2J1, UBE2L6, UBN1, UBR5, UBR7, UCK2, UFM1, UGCG, UGP2, ULBP2, UNC5D, UNK, UNKL, UPF3B, UPP1, UPRT, URGCP, URI1, USP24, USP25, USP34, USP53, UST, VAMP3, VAMP5, VANGL1, VAT1, VCL, VEPH1, VIM, VLDLR, VPS13C, VPS37A, VWA1, VXN, WARS1, WDR17, WDR26, WDR33, WDR35, WDR43, WDR44, WDR76, WIPI1, WNK4, WNT7B, WSB1, WWC2, XPO1, XPO7, XRCC2, XRCC5, YLPM1, YPEL5, YWHAZ, ZBTB26, ZBTB35, ZBTB38, ZC3H7B, ZDHHC2, ZDHHC3, ZFHX3, ZFP14, ZGRF1, ZMAT1, ZMYND8, ZNF100, ZNF117, ZNF12, ZNF124, ZNF138, ZNF140, ZNF141, ZNF160, ZNF195, ZNF202, ZNF207, ZNF254, ZNF273, ZNF274, ZNF277, ZNF280C, ZNF300, ZNF302, ZNF331, ZNF365, ZNF367, ZNF37A, ZNF397, ZNF420, ZNF430, ZNF436, ZNF440, ZNF441, ZNF451, ZNF493, ZNF512B, ZNF519, ZNF529, ZNF548, ZNF551, ZNF562, ZNF573, ZNF586, ZNF587, ZNF594, ZNF614, ZNF638, ZNF664, ZNF665, ZNF680, ZNF681, ZNF708, ZNF709, ZNF721, ZNF738, ZNF782, ZNF789, ZNF83, ZNF85, ZNF93, ZNRF1
